Source: Rummagene, which extracts columns of genes from supplementary tables. Genes are given as human symbols even where the study used another organism, and not in the table's order.

Genes (251): AAAS, ABCC8, ADAT3, ADCY1, ADCY10, ADCY2, ADCY3, ADCY4, ADCY5, ADCY6, ADCY7, ADCY8, ADCY9, ADNP, AFF4, AGPAT2, AIP, AKT1, AKT2, AKT3, ALMS1, ANOS1, ARNT2, ATF2, ATF4, ATF6B, B3GLCT, BCAR1, BMP4, BRAF, BSCL2, BTK, CACNA1C, CACNA1D, CACNA1F, CACNA1S, CAV1, CAVIN1, CCDC141, CDH23, CDKN1C, CDON, CEP57, CHD7, CREB1, CREB3, CREB3L1, CREB3L2, CREB3L3, CREB3L4, CREB5, CREBBP, CRK, CRKL, CSH1, CSH2, CTNNB1, DCAF17, DCC, DLL1, DMPK, DUSP6, EDA, EIF2S3, EP300, FANCA, FANCI, FEZF1, FGF17, FGF8, FGFR1, FLNB, FLRT3, FOS, FSHB, GH1, GH2, GHR, GHRH, GHRHR, GHRL, GHSR, GLI2, GLI3, GMNN, GMPPA, GNA11, GNAI1, GNAI2, GNAI3, GNAQ, GNAS, GPR101, GRB2, GSK3B, GUCY2D, HERC2, HESX1, HRAS, HS6ST1, IARS2, IFT57, IGF1, IGF2, IGFALS, IGFBP3, IGSF1, IL17RD, IRS1, IRS2, IRS4, ITPR1, ITPR2, ITPR3, JAK2, JUNB, KATNIP, KCNJ11, KISS1R, KMT2A, KRAS, LEP, LEPR, LHX3, LHX4, MAGEL2, MAP2K1, MAP2K2, MAP2K3, MAP2K4, MAP2K6, MAP3K1, MAPK1, MAPK10, MAPK11, MAPK12, MAPK13, MAPK14, MAPK3, MAPK8, MAPK9, MARS2, MCM4, MEN1, MKRN3, MTOR, NDN, NF2, NFKB2, NODAL, NPAP1, NRAS, NSMF, OTX2, PCSK1, PDE4D, PDGFB, PIK3CA, PIK3CB, PIK3CD, PIK3R1, PIK3R2, PIK3R3, PITX2, PLCB1, PLCB2, PLCB3, PLCB4, PLCG1, PLCG2, PNPLA6, POLE, POLR3A, POMC, POU1F1, POU3F4, PPARG, PREPL, PRKACA, PRKACB, PRKACG, PRKAR1A, PRKCA, PRKCB, PRKCG, PROK2, PROKR2, PROP1, PTCH1, PTK2, RAF1, RBM28, RFWD3, RNPC3, RRM2B, SEMA3A, SEMA3E, SHC1, SHC2, SHC3, SHC4, SHH, SHOC2, SIN3A, SIX3, SLC29A3, SLC7A7, SMARCB1, SMC1A, SNRPN, SOCS1, SOCS2, SOCS3, SOS1, SOS2, SOX10, SOX3, SPRY4, SRD5A3, SST, SSTR1, SSTR2, SSTR3, SSTR5, STAT1, STAT3, STAT5A, STAT5B, STX16, SUFU, TACR3, TBCE, TBCK, TBX19, TBX2, TGIF1, THOC2, TMCO1, TMEM67, TP53, TP63, TRAPPC11, UBE3B, UCP2, VPS13B, WASHC5, WDR11, WDR4, YY1, ZIC2, ZNF148
Column: DataSheet_1.docx-0-Gene_symbol
Caption: total, 109 patients underwent proband-only WES, while 9 underwent trio-based WES (total 127 subjects) (**Supplementary Methods**)  Click here for additional data file

Genes (40): ABCC8, ADCY6, ALMS1, CACNA1C, CACNA1D, CDH23, CEP57, CHD7, CREB3L4, CTNNB1, DMPK, FANCA, FGF17, FLNB, GMNN, HS6ST1, ITPR3, KMT2A, LHX3, MAGEL2, MARS2, MTOR, NSMF, PLCB2, PLCG1, POLE, POLR3A, PRKAR1A, RBM28, RFWD3, RRM2B, SHC1, SLC7A7, SSTR5, STAT3, SUFU, TBCK, TRAPPC11, UBE3B, VPS13B
Column: DataSheet_1.docx-1-Gene
Caption: total, 109 patients underwent proband-only WES, while 9 underwent trio-based WES (total 127 subjects) (**Supplementary Methods**)  Click here for additional data file

Paper: PMC8475633
